Paper: PMC3229824
Source: Rummagene, which extracts columns of genes from supplementary tables. Genes are given as human symbols even where the study used another organism, and not in the table's order.

Column: v1.xml-Table_3-Unnamed_0
Genes (5): APOE GSTM1 HMOX1 NOS3 VEGFA
